Source: Rummagene, which extracts columns of genes from supplementary tables. Genes are given as human symbols even where the study used another organism, and not in the table's order.

Genes (47): ATP8A2 BRCA2 CCDC88C CDH23 CDK8 CSK DLG5 EDNRB EFNB2 EIF3F FGF9 FLT1 FOXO1 FREM2 FRY FURIN HECTD1 HMGB1 IFT140 IFT88 KL KLF5 LAT LATS2 MYCBP2 NFKBIA PML POMP POSTN PRKD1 PSMA6 RASGEF1A SCEL SET SETDB2 SIN3A SLITRK6 SMAD9 SNX6 SPART SPRY2 STRA6 TGIF1 TGM7 TJP1 TNFRSF19 VPS36
Column: 13258_2017_Article_539.nxml--Gene_symbol
Caption: these, 236 genes were located between pairs of SNPs (r 2 ≥ 0.25), and **4**  List of candidate genes in biological processes related to wool traitsSETDB2VPS36FOXO1FREM2POSTNSMAD9SPG20KLBRCA2FRYHMGB1POMPFLT1CDK8ATP8A2TNFRSF19FGF9LATS2IFT88KLF5MYCBP2SCELEDNRBCCDC88CEIF3FSPRY2SLITRK6EFNB2FURINTJP1SIN3ACSKSETSTRA6PMLTGIF1PRKD1HECTD1SNX6PSMA6NFKBIATGM7IFT140LATRASGEF1ACDH23DLG5

Paper: PMC5486679
